Paper: PMC11341741
Gene lists read by software from the paper's tables and supplementary files (Rummagene). Names were converted to human gene symbols, whatever the organism studied; row order is not kept.

Column: 12282_2024_Article_1603.nxml-Table_2-Unnamed_0
Genes (17): BRCA1 BRCA2 BRD4 CCND3 CDKN2A CDKN2B ETV6 MYC NF1 PIK3CA PIM1 PRKCI PTEN RAD21 RB1 TP53 VEGFA

Column: 12282_2024_1603_MOESM1_ESM.docx-0-Patients_in_the_evaluable_biomarker_population_n
Genes (8): ATM BAP1 BARD1 BRIP1 FANCC PALB2 RAD50 RAD51C
